Paper: PMC9331940
Gene lists read by software from the paper's tables and supplementary files (Rummagene). Names were converted to human gene symbols, whatever the organism studied; row order is not kept.

Column: ijms-23-08092.nxml--Formulation
Caption: for the films with an equal amount of CS and PC (F1–F4) (Figure 1, **Table 1**)  Mechanical properties of the films F1–F16 expressed as tensile strength (σs) and tear resistance (TR) (mean ± SD, n ≥ 3, p < 0.05)F1F2F3F4F5F6F7F8F9F10F11F12F13F14F15F16
Genes (10): ATP5PF, F10, F11, F12, F2, F3, F5, F7, F8, F9
